Paper: PMC7346458
Source: Rummagene, which extracts columns of genes from supplementary tables. Genes are given as human symbols even where the study used another organism, and not in the table's order.

Column: 13040_2020_217_MOESM3_ESM.xlsx-Associations-Gene
Caption: to evaluate the disease association status of the genes. We found a total of 7**3**  Additional file 3 Table with the association status of the 24 genes which were found, using disGeNet, associated with heart related disease
Genes (24): SERPINA3, SFRP4, ANPEP, STAT4, PLIN2, IL33R, OGN, NPPA, GATM, PROM1, PLA2G2A, PTX3, FRZB, S100A8, CD163, MME, PDE5A, LUM, SERPINE1, VSIG4, PTN, MYOT, ALOX5AP, CD14
